Paper: PMC11180010
Source: Rummagene, which extracts columns of genes from supplementary tables. Genes are given as human symbols even where the study used another organism, and not in the table's order.

Column: 432_2024_5837_MOESM1_ESM.xlsx-neg_num2_p0_05_lfc-1-id
Genes (308): ACKR2 ACSM6 ACSS1 ACTA2 ADAM17 ADAM19 ADAMTS9 ADH1B ADH5 AGAP3 AGPAT4 AGR2 AGTPBP1 AKR1C2 AKT1S1 ALKBH6 ALPK1 ALX4 ANXA4 AP3B1 APOBEC3D APOL2 ARMH3 ARPC5 ASPSCR1 ATG10 ATP6V1G3 AVPR2 B3GNT4 BCL2L1 BEST2 BLVRB BMPER BNIP3L BOC BOLA3 BST2 C1QA C1QTNF5 C1orf53 C2CD4A C6orf120 CACNG6 CACNG8 CADM1 CASKIN1 CCDC144A CCDC88A CCL3 CCND2 CCNI2 CCNL1 CD180 CD209 CDCP2 CEP85L CERKL CERS6 CIPC CLDN23 COL14A1 COLGALT1 COMT COX7A1 CPAMD8 CREBZF CSPP1 CTBP2 CYC1 CYREN DCAF12 DCDC1 DDX5 DECR2 DIPK1A DOK1 DUOXA2 DYNLT3 EAF1 EFCAB12 EIF4A2 EIF4G1 ELK4 EMX2 ENPP7 EPHB3 ERBB3 ERGIC3 ERP29 ETFB EVI2B EXO1 EXOC7 FABP4 FAM110D FAM76A FBXL19 FCGR1A FCHSD1 FH FIGN FLNA FLT1 FLT4 FOXA2 FPGS FTSJ1 GCOM1 GDPD2 GLUD1 GNPNAT1 GNRHR GPA33 GPR78 GPRC5C GRHL3 GRIN3A GRINA GSDMC GUCD1 H2AC1 H2AC8 H2BC13 H3C10 HDAC11 HERPUD1 HIPK1 HMGN4 HNRNPUL1 HNRNPUL2 HS3ST6 HSFX1 HYAL3 IDH3G IGBP1 INTS11 IQGAP1 ITM2B JCHAIN JUN KCNN2 KDM3A KHNYN KIAA1586 KIF20A KIF21B KIF26A KLHL26 KLHL32 KLLN KRT17 KRT73 LAMB4 LCNL1 LCP1 LDAF1 LEO1 LIM2 LIMK2 LRRN3 MAGEB1 MAGED4 MAGI2 MATN2 MATN4 MGMT MKLN1 MMGT1 MMP7 MPPED2 MPZL1 MR1 MRPL49 MST1 MTMR12 MTR MTUS1 MYCBP MYH9 MYO16 MYO1B NALCN NCALD NDNF NIPAL4 NLGN1 NOS1 NPDC1 NR2C1 NTHL1 NTPCR NXF2 NXF3 NYX OLIG2 OPTC OR1S1 OR2T10 OR6S1 OR7D2 OR8G1 OSBPL5 OTX2 PARVB PCDHB16 PCDHB4 PDCL PDCL3 PDE11A PELI1 PGS1 PHF21A PIGT PIK3CD PIK3R4 PLA2G15 PM20D1 POC1B PPEF1 PPIA PPP1R12C PPP3CB PSG2 PSMD13 PTX3 PWWP2A PYCARD RAMAC RBP5 RCC1L RDH16 RFLNA RIPK3 RMND1 RNF169 RNF43 RPL7A RPS14 RPS3 RSPH6A SALL1 SAP30L SASH3 SELENOH SERPINE2 SERTAD4 SETD1A SH2D3C SHC2 SHISA8 SLC13A3 SLC16A9 SLC22A14 SLC24A3 SLC35F6 SLCO1A2 SMCHD1 SNX19 SOX18 SOX30 SPATA3 SPCS3 SPINK14 SPNS3 SRBD1 STARD13 STX10 SYCE1 TAAR9 TAF15 TBC1D26 TECTA TEKT3 THSD1 TJP3 TM4SF20 TM7SF3 TMEM161B TMEM170A TMEM216 TMEM221 TMEM53 TMOD3 TMT1A TNFAIP6 TNFRSF13C TP53RK TRAPPC13 TRIM64B TRPC6 TSPAN32 TSSC4 TTC4 TXNDC11 TXNDC8 UBE2C UBE4A UGT2B11 UPK1B USO1 VSIG2 WDR7 ZMYM3 ZNF281 ZNF319 ZNF341 ZNF394 ZNF513

Column: 432_2024_5837_MOESM2_ESM.docx-0-Upregulated_Genes; 432_2024_5837_MOESM3_ESM.docx-0-Up
Genes (20): AMTN ANGPT2 BGN CCL26 ESM1 EVI5L FAM24B HSD17B10 LUM LY75-CD302 MEPCE NDUFA7 POLA2 PPP1R1A SHISA3 SLC14A1 SULT1E1 THBD TNC ZNF799

Column: 432_2024_5837_MOESM2_ESM.docx-1-Downregulated_Genes
Genes (19): AKAP19 ALDH1A1 CDHR1 CLDN2 COL9A2 CXCL6 DOK7 IRF6 KCNE3 LRG1 LSP1 LYNX1 MAGEA12 MUC16 OLFML2B QRFPR TIE1 TMEFF2 TNNT2

Column: 432_2024_5837_MOESM3_ESM.docx-0-Down
Genes (20): AKAP19 ALDH1A1 CDHR1 CHD9NB CLDN2 COL9A2 CXCL6 DOK7 IRF6 KCNE3 LRG1 LSP1 LYNX1 MAGEA12 MUC16 OLFML2B QRFPR TIE1 TMEFF2 TNNT2
